Paper: PMC11469992
Source: Rummagene, which extracts columns of genes from supplementary tables. Genes are given as human symbols even where the study used another organism, and not in the table's order.

Column: 12672_2024_1326_MOESM1_ESM.docx-0-Gene_Symbol
Genes (100): ALYREF ATAD3A AUNIP B4GALT2 BCL2L12 BIRC5 BRIX1 C1orf174 CCNB1 CCNB2 CCT5 CCT7 CDC20 CDCA5 CDCA8 CENPA CKS1B CMSS1 COA7 CSE1L CSTF2 CTPS1 DCAF13 DFFA DKC1 DLGAP5 DPH2 EIF2B3 EIF2S2 EIF3I EIF4A3 EIF5A ERI3 GAR1 GTPBP4 HDGF KIF2C KIF4A KPNA2 LRRC42 LYAR MAGOH MED8 MRPL37 MRTO4 MYCBP NCAPH NDC1 NIFK NIP7 NOC2L NOL10 NOLC1 NOP16 NUP37 PA2G4 PGAM5 PLK1 PNO1 POC1A POLR1G PPIH PPM1G PPP4C PSMA5 PSMA7 PSMB2 PSMD14 PSMG1 RAD54L RAN RANBP1 RBM8A RCC1 RPF1 RPP40 RRP1 RUVBL1 SERBP1 SF3B6 SNRNP40 SNRPB SNRPC SNRPD1 SRSF7 SSRP1 TMEM69 TPX2 TRMT10C TTC4 TUBA1C UBE2J2 UMPS UQCRH UTP11 UTP14A WDR4 WRAP73 YBX1 YRDC
